Gene lists read by software from the paper's tables and supplementary files (Rummagene). Names were converted to human gene symbols, whatever the organism studied; row order is not kept.

Genes (339): ETNPPL SCNN1G SRPX2 COL5A2 CYP3A5 CPXM1 ALDH1A1 ADTRP CKM CAMK2N1 SIGLEC11 SLC7A8 PRRX1 ADAMTS2 FGD6 SPP1 EHD2 FAM20A COL2A1 TIMP1 PDLIM7 PPFIBP2 CST1 LZTS1 ULBP2 ADGRG2 DGKD SH3GL2 PTCRA RIN3 EPB41L4B NID2 CPA2 PLPPR4 ANGPTL3 SLC39A10 VSTM2A ABCC5 PNLIPRP2 THBS2 CA4 ADA PCSK5 GRIP2 FBXL13 MT1E GPX3 KCNJ13 CYSTM1 AZGP1 ANG RASSF6 TMEM238L HDC SELENOP ADHFE1 AKR1B10 P3H4 ASPN ITGA5 GPR161 IGF2BP3 TMED6 MT1M GSTA3 CST4 SGK1 TRIM50 CNTD1 BMP1 VSIG2 SULT1B1 TMEM171 COL12A1 RNASE4 COL3A1 NOSTRIN HOXA10 B4GALNT3 SOSTDC1 FGD4 PKIB NEDD4L RDH12 CYP2C9 EPPK1 RAB31 MEST COL4A2 COL1A2 RARRES1 FANCB ERLN IFNL2 ATP4A BAG2 CHGA ASPA EDNRA ATP11A MMP11 CAPN9 GUCA1C APOC1 PBLD PLAU ACADL MAGI1 ZNF703 WIPF3 CMTM3 SLC60A1 RPS6KA6 SLC2A12 CEMIP SULF2 MUC5AC GCNT2 THBS1 ADAM28 S100A10 SH3RF2 GKN2 ELAPOR1 CKMT2 MDFI ESRRB FA2H STX12 APOBEC2 CYP2S1 KCNJ15 PLLP FNDC1 PMEPA1 HPGD ACKR4 TMPRSS2 GATA5 COL10A1 SYTL2 TGM2 KRT80 IGFALS CXCL17 SH3BGRL2 APOE DRD5 FLNA SLC16A7 S100A4 MELTF GKN1 PPID LDHD CEBPB CHAD MESP2 DHRS7 PDPN CFAP91 GUCA2B IQGAP2 CTXND1 FKBP10 RAB27B CHSY3 IL19 NEXMIF CHIA BGN TRIM74 ASCL1 DCAF12L1 MUCL3 SPINK2 KLHDC7A ALDH3A1 FGA INHBA OLFML2B SFRP4 OASL SLC41A2 CST2 SERPINH1 KIF26B TMT1A ADH7 CA9 CYP3A43 SMIM5 C1orf116 COL5A1 UBE2QL1 ELOVL6 PDILT SMPD3 CSHL1 YIF1B PELI2 PDK4 KNG1 SGO2 LYPD6B AKR7A3 GPR155 CLEC11A SGK2 CLDN1 GPRC5C PPP1R36 ARHGEF28 GPNMB MAOA SLC1A2 PLXDC2 RNF128 MT1G TMEM220 CDH3 LIFR TMEM116 FBN1 LIPF MYOC FBP2 CDH11 CDC25B VCAN COL8A1 MAL COL6A1 ACTN1 SPHK1 FAP COBLL1 CAPN13 CYP2C18 PGC AQP4 TMEM161B TEX9 MFAP2 EDDM3A NKX2-3 MT1F FRMD1 MAGI3 RNASE1 CNTN3 CWH43 EPN3 BHLHA15 DNER CD36 PM20D1 MYRF FNDC5 COL4A1 ALDH6A1 B3GNT6 TMEM92 THY1 KCNJ16 ALDOB CCBE1 RGMB VSIG1 SPINK7 ENPP6 PSAPL1 SIDT2 SCNN1B UGT2B15 GHRL CCKBR LEF1 NFE2L2 GRIA4 TTC6 ZNF169 PDGFD RAB27A PHOSPHO2-KLHL23 SSTR1 CTHRC1 MYZAP FMO5 CLIC6 PXMP2 SULT2A1 TMEM158 ADAM12 FN1 PLA2G1B TPCN2 TEAD4 ZNF385B COL1A1 NRG4 GRAMD1C MAP3K20 ESRRG PPP4R4 CYB5R1 CCN4 KCNE2 SLC26A9 AMIGO2 IGFBP7 ALKAL2 AKR1C3 PYM1 LGALS1 GRIA3 NRP2 COL6A3 UPP1 HOXB7 ADRB2 ATP4B CENPF WDR72 KIT SPARC SULF1 FZD2 NTN4 COL11A1 HIPK2 ANTXR1 PACRG ZBTB7C SPOCK1 UBL3 CA2 FOLR1 ACER2
Column: peerj-06-5180-s004.xlsx-Final_selection-DEGs
Caption: The miRNA results  Click here for additional data file

Genes (43): PLAU THBS2 SIDT2 PBLD NFE2L2 PLXDC2 HOXA10 COL5A2 HOXB7 CA2 CEBPB VCAN FGD6 IGF2BP3 UBL3 MEST SGK1 COL1A1 ITGA5 ASPN SH3BGRL2 RPS6KA6 RAB27A COL1A2 LZTS1 EDNRA PDGFD NRP2 RGMB PDK4 SLC41A2 TMEM161B MYRF LYPD6B SLC26A9 MAGI1 MT1E ACER2 GPR155 LIFR COL4A1 ABCC5 SLC39A10
Column: peerj-06-5180-s004.xlsx-Final_selection-OVERLAPP; peerj-06-5180-s004.xlsx-Sheet10-Gene
Caption: The miRNA results  Click here for additional data file

Genes (2448): AXIN2 ARMC8 SCAMP4 FEN1 CDK2AP1 RGS17 GBA2 PDHX UBE2D2 TRIM36 KIF1B RGL1 PAPPA DYRK1A ESYT2 YRDC C9orf40 TENT5C FOXP4 SEMA7A PDP2 WDFY3 VPS26A HADHB FURIN SRPRB S1PR1 SCOC RASEF SYPL1 TNKS NDST1 GTF2A1 ENPP4 PTPRG CLSPN PDE4D ANKRD33B TMEM100 SEMA4B EGLN3 RORA STAT2 GOLGA8B CEP170 SNCG PTPRK SPTLC1 CA2 TRPS1 KLF10 NUP50 POGZ LITAF CPEB2 MKNK2 CAMSAP2 IGLON5 OLIG2 UBE2Z SESN1 SACK1D CD59 SIDT2 ZSWIM6 EZH1 RNF6 KLHL42 IL6ST DAAM2 CKS2 CADM2 PRP4K GATAD2A ATP9A UBE2N KMT2A PKNOX1 SYNPO2 RO60 TUSC2 CDK19 WDR1 ABT1 ITGB3 ADARB1 SLC24A4 TMEM43 RNF41 PHF12 RNF111 SUMF2 MDM2 EFCAB14 RPS6KA5 DRAM1 KIAA1549 RNF217 CRLF3 APC CYTH4 KIAA0513 MYLIP TPD52 GIT2 RECK SMC1A KLHDC10 TRAK2 TIMP3 HGS SCAMP2 MBD6 MIER3 SNX17 ANKRD46 ZBTB33 STEAP3 RAB34 YTHDC1 PM20D2 WNT10B FOXK1 WNT10A ANKRD13C ACVR2A FNDC3B MOAP1 SH3BGRL2 ZNF652 PAN3 PTPN14 TRIM44 PRUNE2 DEPP1 WNT5A PLXNA1 CALU RCN2 CMTM4 BIRC5 KBTBD6 ELK4 PCDHB11 IKZF4 NUCKS1 ARMH4 FKBP5 CNNM4 ANKRD11 GLRX5 ZNF740 HOXB5 LPGAT1 OR6A2 BOLA3 MNT TACC1 IQCB1 PAX9 PGP HDAC7 CS UBE2D3 SIPA1L2 IGFBP5 ADRA2B EXOC8 RAB39A BCL11B KLHL14 GNG5 ELOVL7 ZFHX4 KAT2B IL17RD SLC7A6 SMAD2 SLC12A6 TAB3 ATE1 PPP1CC CCL20 AKNA H2AX KLHL24 TADA2B RCOR1 AP1G1 SERBP1 SASH1 SAR1A ARID4B BTBD7 AMMECR1L RNF216 RAP1GAP2 ZDHHC7 ZNF704 FKBP15 CENPQ MTF2 TNRC6B LARP1 OSMR RPP25 SEMA6A CPA4 CCND2 TBL2 FIGN DNA2 POFUT2 NAA30 RAB21 CERCAM NOB1 CAPN1 B4GALT1 HOXC6 PRPF40B EEIG1 ALPK2 CCND1 APLNR CNBP GPRASP3 SMARCE1 MPDU1 SLC38A2 NHLRC3 FOXO1 MAP2 MBNL1 ZEB1 FRMD6 RSBN1L IL6R NETO2 MTMR3 ZFP36L2 PAIP2 BNIP3 UBE2Q1 RPH3AL ZCCHC3 RESF1 CALD1 ANKRD50 ITGB8 TOPORS NLN SNN MED19 DNAJB9 BAZ2A MYL12A TENT2 DENND10 WNK1 AHNAK2 YIPF4 CTSA STAM2 DLGAP3 PPP2R1B GLCCI1 GTPBP1 COMMD2 PISD BTN3A1 RUNX2 PRMT2IP PAG1 DBN1 RANBP2 VAMP3 CDK9 SPRY2 ATXN7L3 MMD PCDHA4 EMP2 CPSF7 ARSJ ANKRD29 ELMO1 IFNAR1 MAT2A EIF5AL1 RCC2 C11orf24 ARHGEF12 SMARCA2 ATXN10 GDF11 SPRYD4 TRIO TMEM168 PGPEP1 ARL15 PPP1R10 MEMO1 PROX1 RNF38 RHOQ XPNPEP3 XYLT2 MAGI1 PHACTR2 SLC29A2 SEMA5A TRIP10 GIGYF1 HOXA9 CHUK HARS2 HMGA2 CYCS GADD45A MSANTD2 NFATC3 FAM199X ACVR1 LIFR ITGA5 SPOPL ACER2 ZNF721 ZNRF1 ITM2C CAV1 FZD7 VKORC1L1 FLCN TMBIM6 IPMK TSC1 PIEZO1 DMXL1 ABTB1 FYCO1 IRAK4 SOS1 SFPQ FJX1 FNBP1L OTUD7B ZSCAN22 HECW2 CDCA4 KLHDC3 RC3H1 DVL3 ACVR2B CDC27 WDR37 RBM27 ARID2 NME6 CLEC7A ZNF780B CDC42SE2 SALL3 KBTBD2 ARID3B HBP1 AKT1S1 MAP2K4 PSAP NPAS3 N4BP1 SRSF7 E2F2 TFAM SYBU PRLR TGFBR3 PLEKHG2 JUNB CCDC14 IER3IP1 ARPC5L PSME3 CAMSAP1 PPIL6 AKT3 ZEB2 CEP97 PSKH1 ARL8B PLAU WIPI2 RAP2A TSG101 FBXW7 SERPINE1 TCIM ANKRD49 MAP3K3 FZD4 CXCR6 FBXO3 FRAT2 DNAJC9 SLC9A1 ARIH1 PEX11B DENND4B TK2 DCAF7 BACH1 MAFK ARF6 EGR1 SPATA2 UBE2W SCML1 ORMDL3 DEPDC1 ORAI2 FMO4 RAP2C SLC41A2 CLOCK ADIPOR2 PHOX2B BLOC1S3 SLK SLC10A7 VPS54 TRAM1 LURAP1L ANKH AP5M1 ATG2B MTPN ZNF445 AKIRIN1 PGM2L1 ASPN GABRG2 EFR3A NCOR2 EBF1 RDX BLTP1 PELI1 NEURL1B NAP1L1 ACTB TMCC1 RAB10 RUNDC1 NEDD9 GALNT7 AGFG1 PTBP2 BIN3 MFSD6 HSPA5 LCOR MFAP3 CAPN15 SNX16 STRN3 RNF11 MAT2B COX10 PTGR3 NKIRAS1 GFI1 TTC33 C3orf38 RPRD1B CLTA CRIM1 C2orf42 PTGS2 KPNA1 RMND5A TXNIP USP45 FAM89A SLC37A3 FHIP1B ZKSCAN8 PNPLA8 SGPP1 C8orf58 PRR14L PTPDC1 ZNF107 SLC7A11 DUSP26 CDRT4 SUN2 KAT7 STK11IP CBX5 RIMS3 SKI BOD1 CDKN1B KRABD4 AGO1 PNISR KREMEN1 SEC24C HABP4 KCTD10 PAQR3 CAD HPSE SLC25A36 ESCO1 MAFG RBL1 SSH2 RAB11FIP2 NFIA IQSEC2 LPCAT1 ZNF449 LPAR1 USP4 CANX TTLL4 ATP2B1 COL4A5 LZTS1 OSTM1 SRPK2 PCDHA10 DYRK1B GNB5 GATA6 ATF7IP SPANXN5 NR1D2 COL1A1 SMAD7 FBXO11 KIF3B CHAC1 IRF2BP2 SMARCA5 PCDHA7 USP38 FBXO33 CCNJ NSMAF DCUN1D4 RARA ZBTB41 E2F1 BNIP2 KLHL18 TMEM59 NABP2 CNR2 GABARAP HSP90B1 ERAP1 RBM6 SERF1B PTPRF KMT2E ZNF367 SFXN1 EOGT NUS1 DIRAS2 VPS37A HERC6 B3GALNT2 HAPSTR1 YEATS4 DPYSL2 TGFBR2 KRAS NIN WNT7A SEC23IP CDC37L1 HMGN2 PLEKHM1 LBR CYBRD1 MPP7 PCDHAC1 HECTD1 KIAA0930 DAZAP2 VTI1B DDHD1 PABIR2 IL12A CGN MOB4 LUZP2 SMG1 INMT EIF3A NFE2L2 CDC50A BCL2L11 SIKE1 ZNF85 GJA1 CDK16 NAV1 INPP5A SIK1 OSBPL3 USP15 CREBRF PCGF3 PHF6 STAM SUZ12 BRAP DHX40 TMEM131L YWHAH GET3 IGF2BP2 CBY1 PBLD KCNK10 PSMD10 ELK3 PLXNC1 GOPC TBL1XR1 FBXO34 SSRP1 CELF2 ING4 PDIK1L NUP98 LGR4 SOCS5 SEC24A MORF4L1 TAX1BP1 ZMAT3 TLN2 CBX7 CLN8 TMEM161B PARP16 ADM MYH2 ZNF609 PDGFD ZMYND11 SLC30A9 ZNF460 UXS1 AHCYL2 STK38 SOX4 SIRT4 FIGNL1 MDM4 MOB1B RBL2 TMEM209 TMEM255A KIF5A RASA1 MTMR9 EIF2B2 TIRAP CUL2 YOD1 DUSP10 GON4L SH3BP5L KPNB1 ZNF644 RPL37 FUT4 INSIG1 RABEP1 DDIT4 TNFRSF21 FAM13B TFG SLC20A1 CNOT12 ZNF275 HMBOX1 SUV39H1 LACTB NR2C2 MEOX2 GPCPD1 SLMAP FRMD4B SEMA3C ACTR2 HS3ST1 ARPP19 FBXL5 ARMC1 TLCD3A RRN3 UBXN2A KMT2C SARM1 BEND3 PTP4A1 CLCN3 FBXO31 VMA21 LARP4B SDC1 PPIF HEYL PKP1 EXOC5 MTUS1 ITPR1 MYB GNAI2 SOCS6 TBPL1 ATP6V1B2 ETS2 STK4 PDE12 IARS1 SUPT16H IGF2BP1 PEX12 TAOK1 PRKAA1 WWP1 ARID1A SLC25A25 PIM1 SGPL1 TFDP1 NPAS2 ITM2B EDN1 CSRP2 RNF167 MMAB GRPEL2 DDN LRIG1 CHST10 SLC35A4 LPAR2 PHLPP2 CTNNBIP1 PHF13 ATXN7 TMEM170B SLC25A32 TMPRSS5 SOCS1 PAX6 MTFR1L ILK MCM8 PARD6B RGMB RPRD2 GSR SPAG9 HMGA1 UBR5 MFHAS1 POLR3D FOXN2 SYT9 PCMT1 PRNP NDEL1 MICALL1 GABPA DDC GRAMD4 IFNG TASOR2 BACC1 ARMCX2 NUP43 GEMIN2 HAS2 FAT3 HIC2 PCDHA13 GGA2 FBXO41 ABRACL MBTD1 RGS4 BMP3 KIAA1191 IRS2 RACGAP1 STAG2 LAMP1 TMEM132B VAV2 WBP4 BMF PIK3R1 DHX33 WEE1 NR3C1 KDM4C IRF4 CD2AP TBC1D8 ZFAND6 SCARB2 LONRF3 SDHD OTUD3 UBR7 TRPM7 CTDSPL2 TTYH3 C21orf91 ARHGAP1 SDR42E1 SLC2A4 LMX1A NPTX1 FAS IKZF3 AKTIP ZNF532 LIX1L PPP3R1 MTOR BACE1 FAM168A ZNFX1 STYX BZW1 GRK6 CD40LG MACF1 DNAJA1 ADSS2 MID1IP1 FEM1C MAPK1 FGF9 CFAP263 PGRMC1 INAVA SMYD1 ZCCHC14 CCNT1 EPM2A HIF1A DUSP6 TBC1D24 MTHFR CASP2 RNF182 ZFHX3 E2F5 UNK UBTF RUNX1T1 PTPN9 ZNF711 COPS7B UQCRFS1 KIF23 SRSF2 GPBP1L1 IPO8 FBXO17 ACOT2 PCDHA1 PDK4 PIK3R3 PLRG1 HOXA10 CDC14B ZBTB18 TGIF1 NUP35 ZNF691 TSPYL2 SZRD1 CCNE1 UBL3 PTP4A2 FUBP1 HIVEP1 CNOT4 VIM CHORDC1 SEC61A1 HOXB6 CSNK2A1 ZXDB BTLA MSH2 RPS6KA1 NFIC ARIH2 NIBAN1 VCL MOB3A ZFC3H1 SEH1L PTPN4 STMN4 UGDH RBM20 HSPA1B QKI TP53INP1 MAPK7 RAB12 PPP1R12C MATR3 PAFAH1B2 PCDH10 ANAPC16 NRAS MAPRE1 ELAVL4 PGRMC2 CCT6A DLG5 PODXL SOS2 RGS13 SLC17A5 PNRC1 TM7SF3 NFIB RAB2B CD69 ITCH SPTBN2 TPT1 CEP57 SERINC3 PNPLA6 MYH1 ULK3 HSF2 RUNX3 ADAM10 WAC EPHA7 ZBTB5 MBNL3 PEX13 VASH1 RUNDC3B COL4A1 OTUD4 LIPA TLNRD1 MLEC HOXC4 FAM177A1 MED23 RPS6KA3 VGLL3 ANKIB1 TESK2 DDX6 GPATCH8 RNF141 TM9SF2 MRTFB SCAMP1 ADPGK CRIPT MED1 PEG10 PTK2B SLC6A4 C3orf62 CNNM3 MT1E GRSF1 CHD9 ACSL4 SLC22A23 SALL1 ZHX1 GPAM H2AZ1 SMG5 SECISBP2L REEP3 PCDHA2 PURA PUM1 ATG14 ARFGEF1 MCFD2 NACC2 STX6 IGF2BP3 CPSF2 BCAT2 RCCD1 FBN2 PRRT2 ZBTB44 SINHCAF ANKRD13B AMER1 TRAPPC14 CCL22 MAP1B SYNRG GRB10 TEF C5AR1 KCNK2 OGT TIPARP RRAS2 NR2F2 ITSN2 CHEK1 THBS2 PPP1R2 BMPR1B USP6NL LSS SPANXN1 IGF1R ALG9 APPBP2 ZNF385A ENDOU ABHD17C TPPP3 UEVLD TBP STMN3 CLIP2 TRIM35 SAMD9L PAQR5 GOLGA8A PRKCD JOSD1 PTGFRN FAR1 KLF3 TFDP2 EDEM3 GPATCH2 DNALI1 INTS6 PRRC2C MAP3K7 MXI1 ABCG2 WASF2 UGP2 POU4F2 SRPK1 DNAJB4 HNRNPAB DENND5B SPIN4 ITGA2 CRY2 DUSP2 NUFIP2 EPHA4 TSC22D2 JARID2 SLC7A1 RAB9B AVL9 CEP192 ATG9A ARL8A TENT5A STK11 PCDHA12 ID4 CHD4 ZFX ARC STAT3 PAWR CNN3 PMAIP1 MAFB ST13 BLCAP MEF2A RBPMS2 TMEM248 EIF1AD SGMS1 PCMTD1 NRBF2 CMPK1 ECT2 XRN1 FBXO48 ABI2 CD4 PLEKHF2 COQ10B EGR2 ITGAV LPCAT3 EIF5A2 SOX6 VPS26C SAMD8 CEMIP2 TAF8 HSPA4L TMEM135 PPP3CA REST VPS37D TWF1 MEX3A TBC1D20 DORIP1 FBXO21 ANGPT2 BMP8B DAAM1 KMT2B AMOT GNB2 DENND11 EP400 FCHO2 KLF9 SIRT1 SETD1B PKD2 CBX2 IL1B NPTN SBF2 PEDS1-UBE2V1 LYPD6B OCRL XBP1 TAF9B ANKRD52 LIMK1 USP28 TEX2 SLC10A6 NACC1 WDR20 TMEM123 SLC9A6 GPR137B LDLR TBXA2R GLYR1 TRAK1 ZNF608 STOML3 ARHGDIA DYRK2 BTG2 SEMA4C ATXN1 ANKRD17 DESI1 RDH10 ZNF365 AGO4 PLXNA2 PIP4K2C SNRPB2 PHAX JAKMIP2 ENPP5 CCDC88C G2E3 CNNM2 KLF4 EBAG9 TRIM29 TRIM37 PITX2 CHCHD10 ESR1 SPEN VEGFA HOXB7 TLE4 SBNO1 RBBP6 OR7D2 SPRED1 RTKN UBE2A HMGB3 LRRC8D DND1 MORC3 YWHAQ MED13 KIF21A MIX23 RAPGEF1 TRIM23 FAM117B WIPF2 RBPJ CBX4 ARRDC3 RASGEF1B JPH1 PITPNB LAMP2 SLX4 RREB1 MAP2K3 FASN GOLT1B IMP3 LHFPL4 SLC26A9 IRS1 OTUD1 UNKL HOXA3 TMEM41A SNX4 SMOC1 ARAP2 MTPAP CYB561A3 FLOT2 SOCS3 USP31 DCTN5 CPOX TAF4 BCAT1 COMT KDELR1 ERGIC2 UBE2H ZBTB10 KCNJ2 PADI1 RHOC PHIP HSBP1 USP37 TMEM154 CRK MIA3 JCAD FNIP1 NAPEPLD PCDHA6 GTF3C4 SPATS2L TNFRSF11B KCNA4 GNPTAB ZNF654 CSF1 PBX3 WNT3A BMPR2 KIRREL3 PRKAA2 CDC42SE1 POLR3H TMC7 MAP3K5 STING1 CREBBP PLEKHA2 CLUH YWHAZ EIF4G2 NR6A1 FSCN1 ADAM9 PCDHA8 COG3 TMEM9B ALOX12 ZDHHC5 RPF2 ZFP91 RRM2 PTPRD WBP11 RASSF8 CRISPLD2 PHTF2 GID4 PFKP ATAD2B USP42 IMPDH1 SF3A3 FAM222B THRB STAT5B DSTYK MAP4 NTF3 TET3 CCDC71L TMEM33 FAM217B FSD1L HMGB1 QSER1 MYBL1 DMXL2 RNF145 SOD2 POU2F3 RALGPS2 PDIA6 ARHGAP42 RPS6KA6 PIP4K2A RPUSD2 SMCR8 CTNNB1 TIMCC NOL9 CDADC1 SMAD5 VEGFC TRAF3 MTMR4 CHPT1 PRELP OPA3 CYRIB LAMTOR3 IPO7 VOPP1 XPO7 DCAF12 FLI1 GSE1 SOWAHC KLHL15 TOLLIP RCBTB1 GFPT2 IDH3A CSDE1 ZBTB39 PLIN3 NLGN4X MAP3K2 COX20 TMEM138 ASF1A MXD1 PPARA OXR1 BDNF PTEN EPM2AIP1 TFAP2B SLC36A1 ARHGAP12 RBM12B PLXND1 ETNK1 RIMOC1 ZBTB34 BCL7B ZNF566 VPS37B GFPT1 SURF4 ZER1 PLEKHO2 GRAMD2B RSBN1 B3GNT5 BCL2L12 LHFPL2 BAG4 ESRP2 SLC45A3 KPNA2 PHC3 MED12L PLEKHM3 OBI1 FYB1 UBE2Q2 TXLNA C2orf69 CSNK1G1 PDLIM5 BLOC1S2 RNF139 OSCAR HPRT1 TRPM6 DDX5 RAB23 ZNF117 RAB5A HNRNPA0 UBE3C USP34 EIF4H HOXA5 VAPB CRTAP H3-3B SLC5A6 MIMS1 MARCKS GALNT1 ACBD5 ZFYVE21 LOXL2 MAP3K12 PATL1 BTF3L4 RAB8B MCMDC2 CCN2 MLXIP SNX5 PLAGL2 CLPB BFAR FBXL3 ADAM17 KCNS3 RAB18 HAS3 ADD1 PIK3AP1 MYO6 CTNS DDX3X ZNF202 BMAL1 NPAT RBM43 UBE3A ANKRD28 FOXP1 MAPK6 CILK1 RGS16 LIN9 KDSR RALGPS1 RAB11B FRMD3 ARHGAP32 KIF5B UBE2D1 NRIP3 SOX11 MPP1 PARP8 PHB1 GPBP1 MAP7D1 EPHB1 WWTR1 CDKN1A NF1 PDCD6IP SLC35F5 MSN UTP25 MASTL SNRNP27 NNAT SIAH3 TMEM64 TOR2A JAK1 FOXQ1 POLDIP3 NEK3 RAB22A PRDM1 LETM1 FAXC ENTPD7 CACUL1 RTF1 E2F3 PCDHA3 RAD18 NAP1L4 PPCS RTBDN NUP54 HIC1 RGPD4 AASDHPPT APOOL ROCK1 CCNK GNS QPCTL CEP350 TULP4 PXK GRAMD1B GSK3B PCDHAC2 LRATD2 KIF13A EPN2 VPS33B PKD1 SMARCAD1 DNAJB12 GOLGA2 TSLIG3A CAPN5 MAP3K1 AFTPH PDCD4 TNPO2 RGS7BP LMAN2L REV3L EPS15L1 TIAM1 IKBKB COIL PDZD11 C6orf62 SLAIN2 TPRG1L DCBLD2 LGALSL SLC39A10 CAPRIN2 TNKS2 GLCE INO80D SSR1 EIF2B5 YY1 MTX3 ATAD2 FOXJ3 CDCP1 KLHDC8B RNF34 SET KLHL20 MRFAP1 SLC25A37 CITED4 ABCC5 GGA3 CPEB4 LRRC2 PKDCC SLC12A5 GRB2 TNF BAMBI GDI1 IL1A PRKAB2 U2SURP ERG ELL2 PRICKLE2 IGF2R CAMTA1 ULK1 EIF4B JAG2 CDC34 POU6F1 VPS4B NOTCH2 LMO2 ROCK2 NLK SPIRE1 ANP32E RIF1 ATM MIDEAS FBXL20 ZFYVE26 RAP1A EI24 EML1 ARSK SRGAP1 CD34 CDH5 PTPRJ VCAN OSBPL2 AKAP11 ELAVL2 CACNA1B THRA CPNE1 AHI1 TSPAN12 TPM2 ANKRD40 KBTBD8 SPAG7 LIMA1 STK33 COP1 SERTAD2 UBFD1 EZH2 HDGF HOXA1 MMGT1 NAA50 NR4A3 NISCH KANSL1 BCL2L2 RAB14 CCNL1 CBFA2T3 PPIL1 RFX7 SRSF1 CBFB CCL1 ZNRF2 SON FGFR1 RIT1 HEPHL1 SETBP1 TGIF2 AMOTL2 EPB41L3 TMEM201 DMTF1 ZFYVE9 ELMOD2 ST6GALNAC5 TNPO1 CMTM6 UBE2J1 CDKL2 VEZF1 ATG16L1 CNOT6L RNF2 BTBD3 RHOB LIMD1 RAB1B CAB39 ZFP37 RGL2 MAN2A1 NEK6 BTRC RAB11FIP1 F3 CARD10 SAMD10 STXBP3 WDR45B MDN1 ZMYND8 IGSF3 WBP2 HELZ WIF1 BCL7A CLCC1 ZNF551 PANK3 NFAT5 RNF4 THSD4 IGDCC4 ANKFY1 PLS1 ZNF410 TMED5 PDAP1 CNIH1 CEP55 CREB1 MED14 BRMS1L HOXA7 PCBP1 UGGT1 MINK1 NDUFA12 TPPP TRPC3 ZNF800 STK17B E2F8 RPS6KB1 PPP1R15B CIT TOX UBR3 TRAPPC6B C5orf24 MAP7 HAUS8 INPP5F ZNF138 LIN28A METTL6 TARBP2 SETD5 DYNLL2 GSKIP NCOA6 KLF5 ZFP36L1 YARS1 CYB5A DCLRE1B NSF NDRG1 IRF1 BICD2 SIVA1 UCK2 UBE2K PPM1L CCDC137 PPARGC1A PHACTR4 FKBP1A RIGI ILRUN ST14 OTULINL DDX3Y CELF1 PFKFB3 RARB RBBP8 MEF2C FOSL1 PEAK1 SNX10 NCOA5 DSN1 HAND1 GOLGA8J CHIC1 ATP2B4 DYNC2I1 TMEM242 MMS19 SHMT1 SCD UBXN2B SNTB2 SLC11A2 LIN7C FOXJ2 ITPRID2 SPART UBXN4 SGK1 LRRFIP2 LUZP1 GASK1B EYA4 HMGCS1 JMY YTHDF1 PDS5B SERINC5 PPP1R11 PBXIP1 HSPA8 PTGS1 ZNF280B MAD2L1 METAP2 GOLGA3 POLR3G DOCK9 TBC1D2 FAM3C ELOVL2 CREBZF LMBR1L ZXDA SPRYD3 MYRF FXR1 CNN2 KCTD21 RB1 DUSP8 PPP1R3B ABHD2 RELCH ARL6IP5 WASL YWHAB ZC3H12C DARS2 PKNOX2 PKM ARRDC4 AGK TBC1D1 KIF21B SIRT7 LAPTM4A SLC16A9 DDX55 EVI5L ZFYVE1 SACS ZNF417 ARL4C TNFAIP3 PPARG RNMT ATXN7L3B ORMDL1 PER2 WNK3 SCAMP5 IPPK ALG1 RFX3 STPG1 PHF19 AQP6 SERTAD3 CASK MIER1 ELOVL5 AKAP1 LENG9 GBF1 TENT4B GNAS IRGQ MAPK14 MAP2K1 LIN54 MYCN CCR2 NFASC FRYL MB21D2 MLLT6 GLRX APAF1 PPP6R1 TRIB2 ATP13A3 PNRC2 KRIT1 COPS2 C19orf47 FOXC1 RAVER2 TNS1 PKP4 GATA2 LIN28B PTPN3 ACO1 USP13 ERC1 HECTD2 NECAP1 CEBPB UBE4A BHLHE40 NCOA3 PCDHA5 AGO2 TGFBI HP1BP3 OLIG3 CAAP1 CARM1 SCRN1 VLDLR SFRP2 ANGPT4 ADD3 PRKACB MFF HTT ZNF594 PPM1A SRGN LYPD6 CAPZA2 DAB2 SLC35G1 RRAGD ZNRF3 TRIM2 YIPF6 HS3ST2 JAZF1 SREK1 G3BP2 ATP5MC3 PEDS1 UBE4B TOB2 PBRM1 DNMT1 ABL2 RPL15 APPL1 AFF4 PIGA CCDC47 LIMD2 LEFTY1 REPS2 NAPG INSR MTMR12 CCDC28A GOLM1 EHD1 SYNPO2L HIGD1A INO80 EML4 TBC1D15 COL5A2 GNG12 PAFAH1B1 RAB5C PRKG1 ARL2 GOLGA4 PLSCR4 MON2 CREB3L2 KLF11 SESN2 FAM135A PITPNA LONRF1 CLINT1 SAMD12 SLC12A2 MAP3K9 PTPN23 AIDA TRIM8 SGTB BBX OSBPL8 LTF GOLGA1 RASSF2 UBTD2 CYP26B1 CAPRIN1 KATNAL1 NRP2 DICER1 FGD6 NPEPL1 TUBA1A ENTPD1 WDR26 SHOC2 KCTD15 GPR180 INTS2 ESPL1 MBNL2 CCNE2 SMARCC1 G3BP1 SMU1 FRS2 LRP8 WDR82 CYP24A1 GINS4 DENND6A ENO4 JAG1 ZDHHC18 E2F6 CHAF1A FZD6 PRDM4 USP46 APBB2 BMPR1A PPTC7 HIPK3 MFN2 ZNF148 RAPGEF2 RNF138 LIMS1 AP1AR CCNF ZNF641 ARB2A TBC1D13 PPP6R3 SLC25A16 FHIT HEG1 HLF PSPC1 ARHGAP35 SP1 CBL MAPK1IP1L PIM2 ACVR1B PBX1 SEC63 PTGER4 CDC42 MGAT4A LCORL NIPA1 PPM1D BTAF1 ZNF490 CFTR DNM1L MBD2 PLCL2 ARL3 SATB1 HMGB2 USP32 TAB2 RAP1B KCNN4 CDC25A PDGFRA FGF2 ABCA1 COL1A2 FBLIM1 MCL1 ALG2 EIF5 HOXA11 KLK10 PTAR1 COL19A1 CALR USP3 SLC19A2 GK5 BTG3 HIP1 BAK1 STARD13 MYT1 SLC25A12 TGOLN2 RLIM DAB2IP JAKMIP3 TMEM106B ZNF217 SEMA6D SMARCD1 SP3 CEP120 EN2 UBE2V1 TMEM167A BTG1 LSM11 ACSL3 LASP1 PPP1CB LCLAT1 DYNC1LI2 PDIA5 IBTK RBM25 CCSER2 ITGA6 TLCD5 CCNA2 ARID1B BARHL1 PON2 SMURF1 ZNF266 LRIG3 LYSMD3 FBXO8 RLF STX17 CTBP2 USP9X ENPEP RALA PPARGC1B SUCO ZNF622 SREBF2 ZBTB7A SMAD3 RFK GMFB MSMO1 CDC42BPA VCPIP1 C6orf120 TLK1 GAB1 POLQ VPS4A TPM3 SKP2 BRWD1 IKZF2 PHLDA3 KIF3A MAP3K4 CDK17 NAGK CCDC6 DNAJC30 UBN2 HYCC2 RAB15 TMEM245 LYST ZNF268 TNFAIP1 RBBP7 RNF144B CHL1 AP1S1 MFSD8 SHISA6 TEX261 TNRC6A PSAT1 PPP2R5E CUL3 MAP3K8 PRDM2 ZBTB47 ZBTB4 VANGL2 VCF1 CADM1 CTBP1 TANC1 GPR137C BTBD10 ITPRIPL2 G6PC1 FASLG ZMYM2 COL16A1 GNAQ SESN3 TMED7 PDE3B TMEM127 IPO5 EARS2 CFL2 GXYLT1 VAT1 MCOLN2 TECPR2 CNOT7 SESTD1 UNG VDR FOXO3 SQSTM1 PRKAR2A PPAT CCNT2 ZNF875 PAPOLA IRF9 MOBP CDK6 PPP6C TFAP2C MTDH PTBP3 RAPGEF4 CLIP4 CCR9 ARHGAP28 GPR155 PALS1 ZCCHC2 UBASH3B UST MAPK9 RPRD1A TM9SF3 CTNND1 FZD5 KDM5A ACOX1 SCML2 KMT2D POM121C HNRNPA3 C1orf21 CTH MUC17 BRPF1 MYO5A ATL3 CLIP1 PRPF39 ABCC6 CNEP1R1 PLXDC2 TMF1 RET TGFBR1 VPS13C LMLN RICTOR GHITM BRWD3 STARD7 MED8 CEP135 MAPK8 NABP1 RAF1 DIXDC1 MARCKSL1 EDNRA RNF103 MYO19 ZNF699 CD274 CCNG2 ASH1L REEP4 RUFY2 IRF2 ACTN4 RAPH1 UNC13D FGFR3 SH3PXD2A PCTP SUMF1 ETS1 MEN1 DNAJC27 PHLPP1 ERBB3 TRAF1 OSR1 EEA1 PLOD2 CALM1 TOP1 ETV1 TRIM33 LRIG2 MAP3K11 UBE2S CSRNP3 NPEPPS PSMF1 C9orf72 MYO5B PAK4 TENT4A EDEM1 CIC PPP1R37 IFNAR2 GPM6A BAZ2B CPEB3 BCR ARHGEF26 RAD21 VAPA ERBB2 MTMR7 FAM20C RAB27A FZD3 METAP1 PLEKHA1 B3GNT2 PLAG1 EDIL3 WNT2 EPS15 MTMR6 HSPE1-MOB4 ZNF17 HIPK1 MTF1 ANKRD12 ROBO1 PIGW POPDC2 NAMPT CTDSPL PRSS22 PDXK ADORA2B GABARAPL1 PITPNC1 DDA1 PRRG1 TNRC18 LRRC57 KLF6 GNA13 SYNJ1 ATP8A1 SEPHS1 RAB5B KLF13 SPRING1 SKIL PCDHA11 NRBP1 MET RAD23B KPNA6 COPS3 PHKA1 SH3BP5 MEX3C RAB11FIP4 ERRFI1 SEMA4G TEAD1 IFT74 CCSAP FNDC3A RPA2 TMEM184B SFXN5 MCC EPC1 SCN8A RHPN2 KCTD2 RAD9B L2HGDH RS1 STRADB MKX RASGRP1 SERF1A SLC12A7 MMP2 TOB1 TRIM71 MORF4L2 AP2B1 HOXC8 SLC6A8 CLP1 PPP2R2A AMOTL1 MYORG MEST MAPRE3 SLC39A9 HNRNPF PXDN PSMB5 CLDN12 GABRB1 ZBTB9 CREBL2 OSBPL10 SSX2IP TSEN34 IL5 ZNF267 FBXO28 TRIM67 SIX2 RANBP10 SLITRK4 LAMC1 MIDN E2F7 SHCBP1 SCAI KLHL28 EIF4EBP1 IVNS1ABP RYBP PHKG2 BIRC6 CRKL ARMH3 AFF1 DUSP5
Column: peerj-06-5180-s004.xlsx-Final_selection-Gene
Caption: The miRNA results  Click here for additional data file

Genes (43): SLC39A10 PLAU MT1E NFE2L2 SIDT2 NRP2 ITGA5 HOXA10 PLXDC2 FGD6 SH3BGRL2 COL5A2 CA2 ASPN RGMB SGK1 COL4A1 VCAN MAGI1 EDNRA LZTS1 HOXB7 COL1A2 SLC26A9 ACER2 ABCC5 PDK4 TMEM161B UBL3 PDGFD MEST LIFR IGF2BP3 CEBPB GPR155 SLC41A2 RAB27A LYPD6B PBLD MYRF COL1A1 THBS1 RPS6KA6
Column: peerj-06-5180-s004.xlsx-Sheet11-taRget_Gene; peerj-06-5180-s004.xlsx-Sheet11-taRget_Gene_1
Caption: The miRNA results  Click here for additional data file

Genes (14): COL1A1 COL8A1 COL12A1 COL1A2 COL6A3 COL6A1 COL5A2 COL4A2 COL10A1 SERPINH1 COL2A1 COL11A1 COL3A1 COL5A1
Column: peerj-06-5180-s004.xlsx-Sheet2-COL4A1
Caption: The miRNA results  Click here for additional data file

Genes (5): CYP3A5 UGT2B15 CYP2C9 ALDH1A1 CYP2C18
Column: peerj-06-5180-s004.xlsx-Sheet2-ADH7
Caption: The miRNA results  Click here for additional data file

Genes (8): TIMP1 THBS2 BGN ACTN1 SELENOP FGA FBN1 KNG1
Column: peerj-06-5180-s004.xlsx-Sheet2-ITGA5
Caption: The miRNA results  Click here for additional data file

Genes (10): CHGA ADHFE1 AKR1C3 RDH12 ALDH3A1 CCKBR ALDH6A1 HPGD ETNPPL HDC
Column: peerj-06-5180-s004.xlsx-Sheet2-ATP4A
Caption: The miRNA results  Click here for additional data file

Genes (45): CYP2C18 SERPINH1 ALDH1A1 CYP2C9 SELENOP COL5A2 HPGD ADH7 ATP4A COL8A1 COL10A1 RDH12 CHGA NEDD4L FBN1 ACTN1 ADHFE1 ITGA5 UGT2B15 FGA COL1A1 COL5A1 THBS2 COL12A1 CCKBR COL6A3 CYP3A5 SGK1 SCNN1B SGK2 KNG1 COL4A2 HDC ALDH6A1 ETNPPL SCNN1G COL2A1 AKR1C3 COL6A1 TIMP1 COL1A2 ALDH3A1 BGN COL11A1 COL3A1
Column: peerj-06-5180-s004.xlsx-Sheet2-COL4A1_1
Caption: The miRNA results  Click here for additional data file

Paper: PMC6033081
